Source: Rummagene, which extracts columns of genes from supplementary tables. Genes are given as human symbols even where the study used another organism, and not in the table's order.

Genes (13): DKK3, LDOC1, LXN, MAP1LC3A, MGST1, PTGES, RASIP1, S100P, TACSTD2, TMPRSS3, TPD52L1, TUSC3, WNT5A
Column: ol-15-05-7769.nxml--Gene
Caption: and 1,590 downregulated genes. The differentially expressed genes are summarized in Fig. 2B and **Table I**  Representative differentially expressed genes between high-grade serous ovarian carcinoma and fallopian tube epithelium identified by gene expression profilingUpregulatedS100PRASIP1WNT5ATACSTD2PTGESTPD52L1MAP1LC3AMGST1TMPRSS3DownregulatedDKK3LDOC1TUSC3LXN

Paper: PMC5920857
